Paper: PMC10028086
Gene lists read by software from the paper's tables and supplementary files (Rummagene). Names were converted to human gene symbols, whatever the organism studied; row order is not kept.

Column: Table1.xlsx-S_T1-Unnamed_13
Caption: Click here for additional data file
Genes (48): ACVR1 ALG11 ASPM CA2 CACNA1G CACNA1H CD96 CFAP298 COL3A1 CRBN DOCK8 FGFR2 GALC GPSM2 H3-4 HGSNAT HR HSPG2 IDUA KCNT1 LINS1 LMNA MCPH1 MED17 MYO7A NAGA NDUFAF2 NPHP1 ODAD2 ORC4 PCNT PEX12 PIGQ PLCB1 RABL6 RAD50 RAPSN RECQL4 RET RIMS2 RTTN SCN1A SLC25A24 SMOC2 TFRC TRAPPC11 TRIM32 WWOX
